Paper: PMC10679865
Gene lists read by software from the paper's tables and supplementary files (Rummagene). Names were converted to human gene symbols, whatever the organism studied; row order is not kept.

Column: mmc2.xlsx-Supplemental_table_1-Supplemental_Table_1_Genetic_aberrations_information_related_to_Figure3
Caption: cervical cancer patients' genomic characterizations, similar to previous studies of large cohorts (Figures 3B; **Table S1**)  Table S1. Genetic aberrations information, related to Figure 3
Genes (39): ARID1A BAHCC1 BGN BRSK1 C7orf57 CFAP46 CHD8 DEPDC5 DLGAP3 DMD ENO4 EP300 FAT2 FBXW7 FGFR2 FGFR3 GLI4 KALRN KMT2C KMT2D KRT76 NF2 PCDH10 PIK3CA PLCL1 PRKCA PTEN PTPRN2 RARG RB1 SLIT2 SMARCA2 STAG3 TENM4 TOPAZ1 TTN UGT8 WDFY4 ZNF219
